Paper: PMC13771712
Gene lists read by software from the paper's tables and supplementary files (Rummagene). Names were converted to human gene symbols, whatever the organism studied; row order is not kept.

Column: mmc1.docx-0-Gene
Genes (18): CDK14 CDK4 CDH1 MMP2 TBP OLFML2A CDK1 CDK6 IGFBP3 BCAM COL4A5 CCDC80 LOXL2 FN1 COL17A1 CCNB1 COL12A1 DSC3
